Paper: PMC11863978
Source: Rummagene, which extracts columns of genes from supplementary tables. Genes are given as human symbols even where the study used another organism, and not in the table's order.

Column: mmc4.xlsx-Sheet1-Supplementary_table_4_List_of_clinically_important_variants_detected_in_ctDNA_and_tDNA
Genes (134): ABCC2 AKT1 AKT2 ALK APC AR ARAF ARID1A ARID2 ATM ATRX AURKA AXIN2 BAP1 BCOR BLM BRAF BRCA1 BRCA2 BRD4 BRIP1 CASP8 CCND2 CDH1 CDK12 CDK4 CDKN1A CHEK2 CIC COL1A1 CREBBP CSF1R CUL3 DDR2 DIS3 DNMT1 DOT1L DPYD EGFR EPCAM EPHA7 ERBB2 ERBB3 ERBB4 ERCC2 ERCC3 ERCC4 ESR1 EZH2 FANCA FANCC FAT1 FGF3 FGFR1 FGFR3 FGFR4 FLCN FLT4 FOXL2 FOXO1 GATA2 GNAS GRIN2A HOXB13 HRAS IDH1 IDH2 INPP4A INSR JAK2 JAK3 KIF5B KIT KMT2A KRAS LRP8 MAP3K1 MAPK1 MCL1 MED12 MET MLH1 MSH2 MSH6 MTOR MUTYH MYC MYCN NCOA2 NF1 NOTCH1 NOTCH3 NRAS NSD1 NUTM2B PARD3 PAX3 PAX8 PBRM1 PDGFRA PIK3CA PIK3CD PIK3R2 POLD1 PREX2 PRKD1 PTEN PTPRD RAC1 RAD54L RANBP2 RB1 RET RHOA ROS1 RTEL1 RUNX1 SETD2 SLX4 SMAD3 SMARCA4 SPEN SPRED1 SRC SUFU TCF3 TEK TP53 TP53BP1 TP63 TSC1 TSC2 VHL XRCC1

Column: mmc5.pdf-0-SNVs_INDELs
Genes (37): ABCB1 ABCC1 ABCC2 ABCC3 ABCC4 ABCG2 ABL1 ACVR1 ADCY9 AGO2 AKAP9 AKT1 AKT2 AKT3 ALK AMELY AMER1 APC AR ARAF ARID1A ARID1B ARID2 ARID5B ASPSCR1 ASXL1 ASXL2 ATF1 ATIC ATM ATR ATRX AURKA AURKB AXIN1 AXIN2 AXL

Column: mmc5.pdf-0-Unnamed_0
Genes (32): BCR BIRC3 BLM BRAF BRCA1 BRCA2 BRD4 BRIP1 BTK CALR CARM1 CASP8 CBFB CBL CCDC6 CCND1 CCND2 CCND3 CCNE1 CD274 CD276 CD74 CD79A CD79B CDA CDC42 CDC73 CDH1 CDK12 CDK4 CDK6 CDK8

Column: mmc5.pdf-0-Unnamed_1
Genes (28): CRKL CSDE1 CSF1R CSF3R CTCF CTLA4 CUL3 CXCR4 CYLD CYP1A1 CYP1A2 CYP1B1 CYP2B6 CYP2E1 CYP3A4 CYP3A5 DAXX DAZ1 DCK DDIT3 DDR2 DICER1 DIS3 DNAJB1 DNMT1 DOT1L DPYD DUSP4

Column: mmc5.pdf-0-Unnamed_2
Genes (32): EP300 EPAS1 EPHA3 EPHA5 EPHA6 EPHA7 EPHB1 ERBB2 ERBB3 ERBB4 ERCC1 ERCC2 ERCC3 ERCC4 ERCC5 ERF ERG ESR1 ETV1 ETV4 ETV5 ETV6 EZH1 EZH2 FANCA FANCC FAT1 FBXW7 FEV FGF19 FGF3 FGF4

Column: mmc5.pdf-0-Unnamed_3
Genes (26): FOXL2 FOXO1 FOXP1 FUBP1 FUS FYN GATA1 GATA2 GATA3 GLI1 GLIS3 GNA11 GNAQ GNAS GPS2 GREM1 GRIN2A GSK3B GSTA1 GSTP1 H3-3A H3-3B H3-5 HEY1 HFE HGF

Column: mmc5.pdf-0-Unnamed_4
Genes (38): IGF1R IGF2 IKBKE IKZF1 IL10 IL7R INHA INHBA INPP4A INPP4B INPPL1 INSR IRF4 IRS1 IRS2 JAK1 JAK2 JAK3 JAZF1 JUN KDM5A KDM5C KDM5D KDM6A KDR KEAP1 KIF5B KIT KLF4 KMT2A KMT2B KMT2C KMT2D KRAS LATS1 LATS2 LMO1 LRP8

Column: mmc5.pdf-0-Unnamed_5
Genes (36): KMT2A KMT2C MAPK1 MAX MCL1 MDC1 MDM2 MDM4 MED12 MEF2B MEN1 MET MGA MITF MLH1 MPL MSH2 MSH3 MSH6 MSI1 MSI2 MST1 MST1R MTHFR MTOR MUTYH MYC MYCL MYCN MYD88 MYOD1 NBN NCOA2 NCOA3 NCOR1 NEGR1

Column: mmc5.pdf-0-Unnamed_6
Genes (38): NOTCH2 NOTCH3 NOTCH4 NPM1 NR4A3 NRAS NSD1 NTHL1 NTRK1 NTRK2 NTRK3 NUF2 NUP93 NUTM1 NUTM2A NUTM2B PAK1 PAK5 PALB2 PARP1 PAX3 PAX5 PAX7 PAX8 PBRM1 PDCD1 PDGFB PDGFRA PDGFRB PDPK1 PGR PHOX2B PIK3C3 PIK3CA PIK3CB PIK3CD PIK3CG PRKN

Column: mmc5.pdf-0-Unnamed_7
Genes (28): PNRC1 POLD1 POLE PPARG PPM1D PPP6C PRDM1 PREX2 PRKCI PRKD1 PTCH1 PTEN PTPRD PTPRS PTPRT RAB35 RAC1 RAC2 RAD21 RAD50 RAD51 RAD52 RAF1 RARA RASA1 RB1 RBM10 RECQL

Column: mmc5.pdf-0-Unnamed_8
Genes (33): KMT5A RNF43 RPS4Y2 RPTOR RRAGC RRAS RRAS2 RRM1 RTEL1 RUNX1 RXRA RYBP SCRIB SDC4 SDHA SDHB SDHC SDHD SESN1 SESN2 SESN3 SETD2 SF3B1 SH2B3 SHOC2 SHQ1 SLC4A4 SLX4 SMAD2 SMAD3 SMAD4 SMO SMYD3

Column: mmc5.pdf-0-Unnamed_9
Genes (35): ELOC SRC SRSF2 SRY STAG2 STAT3 STAT5A STAT5B STK11 STK40 SUFU SUZ12 SYK TACC3 TAP1 TAP2 TBX3 TCF3 TCF7L2 TEK TERT TET1 TET2 TFE3 TFG TGFBR1 TGFBR2 TOP1 TP53 TP63 TPM3 TPMT TRAF2 TRAF7 WHR1

Column: mmc5.pdf-0-Unnamed_10
Genes (19): NSD2 UPF1 USP9Y VCL VEGFA VHL VTCN1 WT1 XIAP XPC XPO1 XRCC1 XRCC2 YAP1 YES1 YWHAE ZFHX3 ZFY ZNF207

Column: mmc5.pdf-1-B2M
Genes (16): ABL1 AR AURKA AURKB BAP1 BARD1 BBC3 BCL10 BCL2 BCL2L1 BCL6 BCOR BRAF CCND1 ETV5 NTRK2

Column: mmc5.pdf-1-CEBPA
Genes (15): ALK CCND2 CCNE1 CD274 CDH1 CDK4 CENPA CHEK1 CHEK2 CIC CLTC CREB1 ETV6 NTRK3 YAP1

Column: mmc5.pdf-1-DDB1
Genes (13): ATF1 CDK6 E2F3 EED EGFL7 EGFR EIF1AX EIF4A2 EIF4E ELF3 EML4 EWSR1 PAX3

Column: mmc5.pdf-1-FGFR1
Genes (17): ATIC CRLF2 EGFR ERBB2 ERCC1 FEV FGFR2 FGFR3 FGFR4 FH FLCN FLI1 FLT1 FLT3 FLT4 FOXA1 PAX7

Column: mmc5.pdf-1-HIST3H3
Genes (17): CAMTA1 ERCC2 ERCC4 ESR1 FGFR1 FGFR2 FGFR3 HLA-A HLA-B HNF1A HOXB13 HRAS ICOSLG ID3 IDH1 IDH2 PDGFB

Column: mmc5.pdf-1-LYN
Genes (9): CLTC FGFR3 FGFR4 FLI1 FLT4 IGF1R KDR LINS1 MALT1

Column: mmc5.pdf-1-NF1
Genes (12): FOXO1 KIT KRAS MDM2 MET NF2 NFE2L2 NFKBIA NKX2-1 NKX3-1 NOL4 RET

Column: mmc5.pdf-1-PIK3R1
Genes (16): CREB1 FUS MYC NF1 NF2 NOTCH4 NRAS PIK3R2 PIK3R3 PIM1 PLCG2 PLK2 PMAIP1 PMS1 PMS2 ROS1

Column: mmc5.pdf-1-RECQL_4
Genes (10): COP1 HEY1 PGR PIK3CA REL RET RHEB RHOA RIT1 TFE3

Column: mmc5.pdf-1-SOCS1
Genes (13): EML4 NCOA2 PTEN RAF1 RB1 RICTOR SOS1 SOX17 SOX2 SOX9 SPEN SPOP TFG

Column: mmc5.pdf-1-TSC1
Genes (13): ERG NR4A3 STK11 TERT TP53 TPM3 TSC1 TSC2 TSHR TSPY4 TYMS U2AF1 UGT1A1

Column: mmc5.pdf-1-Unnamed_0
Genes (5): ETV1 NTRK1 VHL WT1 XIAP
